Paper: PMC10890674
Gene lists read by software from the paper's tables and supplementary files (Rummagene). Names were converted to human gene symbols, whatever the organism studied; row order is not kept.

Column: life-14-00244.nxml-Table_7-Gene
Genes (84): DAB2, DNAH10, SCNN1G, SNED1, TTN, OR9G9, SPEN, DNAH6, ZNF618, ITGAM, DCAF4, SPRY4, NIN, SPRED2, SECISBP2, ADAMTS2, DHRS9, INTS3, PPIP5K2, KRT77, CEP162, TRDN, TCP11L2, IL17B, UHRF1, SRRM1, PUM1, UGGT2, TNFRSF6B, SMC1B, RYR3, VPS26C, CCAR1, OR4P4, ABCC2, PCDHB9, BTNL3, WDR53, PRRG3, QTRT1, GLI1, RTTN, ZNF548, HIPK2, MARK4, PCDH19, SCUBE3, RBM14, ZIC1, HFE, ARHGAP21, GABRR1, PRIM2, OR4C11, CAST, OR4S2, MC3R, FOXI1, MYO1B, RBM20, ACOX1, SLF2, IPO13, VEPH1, BTRC, CLSPN, CORO1C, CSPP1, ADGRL1, NACC1, MYH11, ATP13A2, SKP2, LEO1, GPR83, STK38L, LPCAT1, NFIC, LAD1, BTBD7, SYNE1, VASN, VPS25, POTEA
